Source: Rummagene, which extracts columns of genes from supplementary tables. Genes are given as human symbols even where the study used another organism, and not in the table's order.

Genes (9): IL13, IL3, IL31, IL4, IL5, MBTPS1, NGF, TFF2, TSLP
Column: fimmu-14-1213138.pdf-2-Unnamed_1

Paper: PMC10350488
